Gene lists read by software from the paper's tables and supplementary files (Rummagene). Names were converted to human gene symbols, whatever the organism studied; row order is not kept.

Genes (31): ACTA2, ADAM12, ADAM19, AHNAK2, AQP1, C1S, CA12, CALD1, CCN1, CD248, COL1A1, CREB3L1, CSPG4, DDR2, FLNC, FLT1, HTRA1, INHBA, ITGA3, KITLG, KRT19, KRT8, LAMB1, LOXL2, MYOF, NRP2, RAI14, SPOCK1, SPON2, SYNPO, TGFBI
Column: 13287_2025_4474_MOESM1_ESM.docx-4-Name

Paper: PMC12211287
